Paper: PMC10242070
Gene lists read by software from the paper's tables and supplementary files (Rummagene). Names were converted to human gene symbols, whatever the organism studied; row order is not kept.

Column: Table_4.xlsx-Supplementary_table_4-Supplementary_table_4
Caption: Click here for additional data file
Genes (35): ARHGAP21, BACH1, CITED2, CRKL, DOCK8, IFNB1, IFNG, IKZF1, IL10RA, IRF3, IRF5, IRF7, MAPK9, MARK2, MAVS, MEF2A, MET, MXD1, MYCL, NFAT5, NFATC2, PLK2, PLK4, SAMSN1, SASH1, SOCS1, SPIB, SQSTM1, TBK1, TET2, TICAM1, TLR3, TLR9, TNFAIP2, ZC3H14
